Gene lists read by software from the paper's tables and supplementary files (Rummagene). Names were converted to human gene symbols, whatever the organism studied; row order is not kept.

Genes (11): COL1A2, COL3A1, GAPDH, HMMR, HOXC10, HOXC9, LHX2, MKI67, PDGFRA, TBX4, TSHZ2
Column: mmc1.pdf-10-Targets; mmc2.pdf-16-Targets

Paper: PMC10937155
